Paper: PMC6073502
Gene lists read by software from the paper's tables and supplementary files (Rummagene). Names were converted to human gene symbols, whatever the organism studied; row order is not kept.

Column: ijms-19-01960.nxml--Accession_Number
Caption: spots. Twenty-one of the identified proteins showed up-regulation of synthesis, whereas 17 were down-regulated (**Table 3**)  Significantly regulated proteins immediately after hyperoxia (T0) in different organs. Positive values express up-regulation (n = 7), negative values down-regulation (n = 8)RSSA_RAT2ABA_RATRAB1A_RATGOT1ALBDPYSL2HSPB1ACTR3PDIA3ZNF667ADD2SUMO3PLEKHA7
Genes (10): ACTR3, ADD2, ALB, DPYSL2, GOT1, HSPB1, PDIA3, PLEKHA7, SUMO3, ZNF667
